Paper: PMC12643596
Source: Rummagene, which extracts columns of genes from supplementary tables. Genes are given as human symbols even where the study used another organism, and not in the table's order.

Column: medi-104-e45753-s001.xlsx-Table_S4-Gene_symbol
Genes (518): ABCB4 ABCB9 ACAP1 ACHE ACP5 ADAM28 ADAMDEC1 ADAMTS3 ADGRE1 ADGRE2 ADGRE3 ADGRG3 ADRB2 AIF1 AIM2 ALOX15 ALOX5 AMPD1 ANGPT4 ANKRD55 APOBEC3A APOBEC3G APOL3 APOL6 AQP9 ARHGAP22 ARRB1 ASGR1 ASGR2 ATP8B4 AZU1 BACH2 BANK1 BARX2 BCL11B BCL2A1 BCL7A BEND5 BFSP1 BHLHE41 BIRC3 BLK BMP2K BPI BRAF BRSK2 BST1 BTNL8 C1orf54 C3AR1 C5AR1 C5AR2 CA8 CAMP CASP5 CCDC102B CCL1 CCL13 CCL14 CCL17 CCL18 CCL19 CCL20 CCL22 CCL23 CCL4 CCL5 CCL7 CCL8 CCND2 CCR10 CCR2 CCR3 CCR5 CCR6 CCR7 CD160 CD180 CD19 CD1A CD1B CD1C CD1D CD1E CD2 CD209 CD22 CD244 CD247 CD27 CD28 CD300A CD33 CD37 CD38 CD3D CD3E CD3G CD4 CD40 CD40LG CD5 CD6 CD68 CD69 CD7 CD70 CD72 CD79A CD79B CD80 CD86 CD8A CD8B CD96 CDA CDC25A CDH12 CDHR1 CDK6 CEACAM3 CEACAM8 CEMP1 CFP CHI3L1 CHI3L2 CHST15 CHST7 CLC CLEC10A CLEC2D CLEC4A CLEC7A CLIC2 CMA1 CMKLR2 COL8A2 COLQ CPA3 CR2 CREB5 CRISP3 CRTAM CRYBB1 CSF1 CSF2 CSF3R CST7 CTLA4 CTSG CTSW CXCL10 CXCL11 CXCL13 CXCL3 CXCL5 CXCL9 CXCR1 CXCR2 CXCR5 CXCR6 CYP27A1 CYP27B1 DACH1 DAPK2 DCSTAMP DEFA4 DENND5B DEPDC5 DGKA DHRS11 DHX58 DPEP2 DPP4 DSC1 DUSP2 EAF2 EBI3 EFNA5 EGR2 ELANE EPB41 EPHA1 EPN2 ETS1 ETV3 FAM124B FAM174B FASLG FBXL8 FCER1A FCER2 FCGR2B FCGR3B FCMR FCN1 FCRL2 FES FFAR2 FLT3LG FLVCR2 FOSB FOXP3 FPR1 FPR2 FPR3 FRK FRMD4A FRMD8 FZD2 FZD3 GAL3ST4 GALR1 GASK1B GFI1 GGT5 GIPR GNG7 GNLY GPC4 GPR171 GPR18 GPR183 GPR19 GPR25 GPR65 GRAP2 GSTT1 GYPE GZMA GZMB GZMH GZMK GZMM H2AC8 HAL HCK HDC HESX1 HHEX HIC1 HK3 HLA-DOB HLA-DQA1 HNMT HOXA1 HPGDS HPSE HRH1 HSPA6 HTR2B ICA1 ICOS IDO1 IFI44L IFNA10 IFNG IGSF6 IL12B IL12RB2 IL17A IL18R1 IL18RAP IL1A IL1B IL21 IL26 IL2RA IL2RB IL3 IL33R IL4 IL4R IL5 IL5RA IL7 IL7R IL9 INKA2 IRAG2 IRF8 ITK KCNA3 KCNG2 KIR2DL1 KIR2DL4 KIR2DS4 KIR3DL2 KIRREL1 KLRB1 KLRC3 KLRC4 KLRD1 KLRF1 KLRG1 KLRK1 KYNU LAG3 LAIR2 LAMP3 LAT LCK LEF1 LHCGR LILRA2 LILRA3 LILRA4 LILRB2 LIME1 LST1 LTA LTB LTC4S LY86 LY9 MACF1 MAGEA11 MAK MAN1A1 MANEA MAP3K13 MAP4K1 MAP4K2 MAP9 MARCO MAST1 MBL2 MEFV MEP1A MGAM MICAL3 MMP12 MMP25 MMP9 MNDA MROH7 MS4A1 MS4A2 MS4A3 MS4A6A MSC MXD1 MYB MZB1 NAALADL1 NCF2 NCOR2 NCR3 NFE2 NIPSNAP3B NKG7 NLRP3 NMBR NME8 NOD2 NOX3 NPAS1 NPIPB15 NPL NR4A3 NTN3 NTRK1 ORC1 OSM P2RX1 P2RX5 P2RY10 P2RY13 P2RY14 P2RY2 PADI4 PAQR5 PASK PAX7 PBXIP1 PCDHA5 PDCD1 PDCD1LG2 PDE6C PDK1 PGGHG PGLYRP1 PIK3IP1 PKD2L2 PLA1A PLA2G7 PLCH2 PLEKHF1 PLEKHG3 PMCH PNOC PPBP PPFIBP1 PRF1 PRG2 PRR5L PSG2 PTGDR PTGER2 PTGIR PTPRCAP PTPRG PVRIG QPCT RAB27B RADX RALGPS2 RASA3 RASGRP2 RASGRP3 RASSF4 RCAN3 REN RENBP REPS2 RGS1 RGS13 RIPOR2 RNASE2 RNASE6 RPL10L RRP12 RRP9 RSAD2 RUBCNL RYR1 S100A12 S1PR5 SAMSN1 SCN9A SEC31B SELL SEPTIN5 SEPTIN8 SERGEF SH2D1A SIGLEC1 SIK1 SIRPG SIT1 SKA1 SKAP1 SLAMF1 SLAMF8 SLC12A1 SLC12A8 SLC15A3 SLC2A6 SLC7A10 SLCO5A1 SMPD3 SMPDL3B SOCS1 SP140 SPAG4 SPIB SPOCK2 SSX1 ST3GAL6 ST6GALNAC4 ST8SIA1 STAP1 STEAP4 STXBP6 TBX21 TCF7 TCL1A TEC TEP1 TGM5 TLR2 TLR7 TLR8 TMEM156 TMEM255A TNFAIP6 TNFRSF10C TNFRSF11A TNFRSF13B TNFRSF17 TNFRSF4 TNFSF14 TNIP3 TOP6BL TPSAB1 TRAF4 TRAT1 TREM1 TREM2 TREML2 TRIB2 TRPM4 TRPM6 TSHR TTC38 TXK TYR UBASH3A UGT1A8 UGT2B17 UPK3A VILL VNN1 VNN2 VPREB3 WNT5B WNT7A ZAP70 ZBP1 ZBTB10 ZBTB32 ZFP36L2 ZNF135 ZNF165 ZNF222 ZNF286A ZNF324 ZNF442

Column: medi-104-e45753-s001.xlsx-Table_S5-IDO1
Genes (46): ADORA2A BTLA BTNL2 CD160 CD200 CD200R1 CD244 CD27 CD274 CD276 CD28 CD40 CD40LG CD44 CD48 CD70 CD80 CD86 CTLA4 HAVCR2 HHLA2 ICOS ICOSLG IDO2 KIR3DL1 LAG3 LAIR1 LGALS9 NRP1 PDCD1 PDCD1LG2 TIGIT TMIGD2 TNFRSF14 TNFRSF18 TNFRSF25 TNFRSF4 TNFRSF8 TNFRSF9 TNFSF14 TNFSF15 TNFSF18 TNFSF4 TNFSF9 VSIR VTCN1
